Source: Rummagene, which extracts columns of genes from supplementary tables. Genes are given as human symbols even where the study used another organism, and not in the table's order.

Genes (6): ZP3 DDX4 DAZL GAPDH GDF9 ZP2
Column: ijbsv08p0498.nxml--Genes
Caption: DNA according to the manufacturer's instructions (Qiagen). The primers used are described in Table **1**  The primers used for RT-PCRExoOct4EndoOct4ExoKlf4EndoKlf4NanogGDF9ZP2ZP3VASADAZLGAPDH

Paper: PMC3314191
